Paper: PMC2478640
Source: Rummagene, which extracts columns of genes from supplementary tables. Genes are given as human symbols even where the study used another organism, and not in the table's order.

Column: pgen.1000133.s006.xls-know_targets_not_on_array_table-Unnamed_2
Caption: SREBP1 in our analysis have been previously characterized as SREBP1 targets in the liver (**Table S3**)  Known SREBP target genes identified in a comprehensive literature search. The column titled “Liver target” indicates whether there is (1) or is not (0) evidence that a gene is targeted by SREBPs in the rodent or human liver. The column titled “SREBP1 ChIP-chip target” indicates whether or not a known target promoter was occupied by SREBP1 in our ChIP-chip dataset. Putative hepatic targets that are represented on the promoter array are shaded in gray. A literature reference for each regulatory interaction is also provided.(0.06 MB XLS)  Click here for additional data file
Genes (104): TMEM97, STARD4, ACACA, SLC25A1, PCK1, PTGDS, HDC, INSIG1, EBP, LIPC, IDH1, DHCR7, SCARB1, GPAM, CYP7A1, MID1IP1, ALDH1A2, GGPS1, NPC1L1, CYP8B1, PCSK9, ACOT7, ACSL5, MVD, ABCA1, LDLR, DHCR24, APOA5, CYP7B1, APOA2, SLC10A2, INS, CYB5B, THRSP, UCP3, FADS1, ACSS1, ME1, HMOX1, NR0B2, PLA2G6, HK2, FDPS, HMGCS1, LIPA, ACSS2, ACLY, PCYT1A, MSMO1, NSDHL, MTTP, ELOVL6, FABP6, ACO2, LPL, SPRR2A, PTGS2, SREBF1, LRP1, SCD, SLC2A2, LIPE, PRSS8, GCK, ACACB, PPARG, ABCG1, HSD17B7, CDKN1A, CASP4, AACS, RDH11, ELOVL3, ALDOC, HMGCR, MMAB, CYP51A1, IRS2, ALDH1A1, ABCD2, PGD, UCP2, ADIPOQ, LSS, PMVK, PIK3R3, DBI, CEBPB, FASN, MVK, FDFT1, TM7SF2, ACAT2, CASP2, G6PD, DNAJA4, PFKFB1, SQLE, CYP4F2, SREBF2, IDI1, CETP, SC5D, FADS2

Column: pgen.1000133.s007.xls-Sheet1-Gene
Caption: set of 19 putative SREBP1 binding sites and performed quantitative PCR using site-specific primers (**Table S4**)  Site-specific primers used for qPCR validation of SREBP1 binding sites.(0.03 MB XLS)  Click here for additional data file
Genes (17): CCS, PRPF31, TOMM20, EIF2AK3, FUT6, RAB5B, AGTRAP, CSE1L, PPCS, LONP1, AKT1S1, SLC26A2, XYLB, PIGA, PPAT, PCYOX1, IARS1

Column: pgen.1000133.s009.xls-srebp1_lipidmetabolismgenes-Symbol
Caption: the known functions of SREBP1. Inspection of these genes revealed 41 novel SREBP1 targets (**Table S6**)  SREBP1 target genes identified by ChIP-chip that are involved in cellular lipid metabolism based on Gene Ontology annotations.(0.02 MB XLS)  Click here for additional data file
Genes (53): HMGCR, PLA2G3, MTMR8, LSS, ETNK1, FDFT1, FDPS, MTMR4, HMGCS1, DHCR24, ACLY, PIGU, ECI1, TM7SF2, SELENOI, ADIPOR2, CYP4F2, SORL1, SOAT2, MMUT, APOL1, AGPAT5, PMVK, EBPL, DPM3, IDI1, GGPS1, ACAT2, HEXA, ACSL3, PIGK, PLPP1, PPP2R1A, PIP5K1A, NPC1L1, HSD17B7, NSDHL, MVK, SULT2B1, PIGB, EBP, PLA2G6, SC5D, SCD, CYP51A1, MTMR12, LDLR, HEXB, SREBF2, ACOT8, SPHK2, ACSL4, DHCR7
